Paper: PMC5297661
Source: Rummagene, which extracts columns of genes from supplementary tables. Genes are given as human symbols even where the study used another organism, and not in the table's order.

Column: ijms-18-00026.nxml--Gene
Caption: for enzyme involved in Aβ degradation (ACE1, ECE1, and IDE) were upregulated (Figure 2; **Table 2**)  CBD treatment upregulated the expression of genes linked to catabolic protein processes, response to unfolded protein and protein polyubiquitination. The differential expression between CBD-GMSCs and CTR-GMSCs is given in FC Log10. GO processes indicate the gene classification in different biological processes. Instead, the statistical significance is indicated by FDR, q-values ≤ 0.05 were considered statistically significantHSPA2HSPA4HSPA5HSPA8HSP90AA1HSP90AB1HSP90B1UBBUBE2AUBE2BUBE2D1UBE2D2UBE2D3UBE2E1UBE2E2UBE2V2UBE3AACE1ECE1IDEADAM9PIK3CAPIK3CBAKT1TMED10
Genes (25): HSPA4 ADAM9 HSP90AA1 UBE3A UBE2E2 HSPA8 UBE2V2 UBB PIK3CA UBE2E1 ACE UBE2D1 UBE2B ECE1 AKT1 PIK3CB IDE UBE2A HSPA2 UBE2D3 TMED10 HSPA5 UBE2D2 HSP90B1 HSP90AB1
